Paper: PMC5082662
Source: Rummagene, which extracts columns of genes from supplementary tables. Genes are given as human symbols even where the study used another organism, and not in the table's order.

Column: ppat.1005974.s003.xlsx-S3_Table-Unnamed_1
Caption: published genome-wide siRNA screen that identified pro- and anti-viral host genes for henipaviruses [14] (**S3 Table**)  Experimentally validated target genes for miR-181 and miR-17 families (miRTarBase, and their corresponding impact on HeV infection).(XLSX)  Click here for additional data file
Genes (46): ATM, BCL2, BCL2L11, BMPR2, BTBD3, CBX7, CDKN1B, CDX2, CYLD, DDIT4, DUSP5, DUSP6, E2F1, FOS, GATA6, GPR78, GRIA2, HIPK2, HRAS, IGF1R, IL2, KAT2B, KLF6, KRAS, MAP3K10, MCL1, MGMT, NLK, NOTCH1, NOTCH2, NOTCH4, PLAG1, PRAP1, PROX1, PTPN11, PTPN22, RALA, SIRT1, TCL1A, TIMP3, TMED7, TRIM2, VSNL1, WNT16, XIAP, ZNF763

Column: ppat.1005974.s003.xlsx-S3_Table-Unnamed_5
Genes (115): ABL2, ADAR, APC, APP, ARHGAP12, ARID4B, ATG16L1, ATM, BAMBI, BCL10, BCL2, BCL2L11, BMP2, BMPR2, BNIP2, BRCA1, CASP7, CASP8, CCL1, CCND1, CCND2, CDKN1A, CLU, CRIM1, CXCL8, DAB2, DNAJC27, DNMT1, DUSP2, E2F1, E2F3, E2F5, EGLN3, EGR2, EOMES, EPAS1, EPHB4, ESR1, ETV1, FAS, FASTK, FBXO31, GJA1, GPR137B, HBP1, HIF1A, HIPK3, HSPB2, ICAM1, IL10, IRF2, ITCH, ITGB8, JAK1, KAT2B, KIT, LATS2, LDLR, LIMK1, MAP2K3, MAP3K12, MAP3K5, MAPK9, MDM2, MEF2D, MFN2, MMP2, MYC, MYLIP, NCOA3, NPAS3, NRAS, PDLIM7, PHLPP1, PHLPP2, PKD1, PKD2, PPARG, PRKG1, PTEN, PTPRO, PURA, RB1, RBL1, RBL2, RGS5, RND3, RUNX1, RUNX3, SELE, SIRPA, SLC2A3, SLC2A4, SMAD4, SMAD7, SMURF1, SOCS6, STAT3, TBC1D2, TCEAL1, TCF3, TGFBR2, TIMP2, TIMP3, TNFSF12, TP53INP1, TSG101, TUSC2, TWIST1, UBE2C, VEGFA, WEE1, YES1, ZBTB4, ZNFX1

Column: ppat.1005974.s004.xlsx-S4_Table-Unnamed_1
Caption: that Ephs are more likely to be inhibitors of HeV infection (S4B Fig and **S4 Table**)  Impact of members of Eph receptor family on HeV infection [14] and their putative miR-181 binding sites (TargetScan).(XLSX)  Click here for additional data file
Genes (14): EPHA1, EPHA10, EPHA2, EPHA3, EPHA4, EPHA5, EPHA6, EPHA7, EPHA8, EPHB1, EPHB2, EPHB3, EPHB4, EPHB6
